Paper: PMC3509043
Gene lists read by software from the paper's tables and supplementary files (Rummagene). Names were converted to human gene symbols, whatever the organism studied; row order is not kept.

Column: 1749-799X-7-37.nxml--gene_name
Caption: Tissue and cell cultures derived from three independent donors were homogenized in **1**  OligonucleotidesGAPDHaggrecantype ΙΙα1 collagenMMP1MMP2MMP13osteocalcinTIMP1TIMP2TIMP3
Genes (8): BGLAP, GAPDH, MMP1, MMP13, MMP2, TIMP1, TIMP2, TIMP3
